Paper: PMC4140141
Source: Rummagene, which extracts columns of genes from supplementary tables. Genes are given as human symbols even where the study used another organism, and not in the table's order.

Column: 1868-7083-6-15-S3.docx-0-IMMUNE
Caption: also detected methylation variations in the key genes of T cell differentiation, such as GATA**3**  Additional file 3: Table S1List of immune-related genes, cell cycle-related genes, and stable-expressed genes analyzed in this study  Click here for file
Genes (207): AIM2 AIMP1 BCL2 BCL2L1 BCL6 BIRC2 BIRC3 BMP2 C3 C3AR1 C5 CARD18 CARD6 CASP1 CASP5 CASP8 CCL1 CCL11 CCL13 CCL15 CCL16 CCL17 CCL19 CCL2 CCL20 CCL21 CCL22 CCL23 CCL24 CCL26 CCL3 CCL4 CCL5 CCL7 CCL8 CCR1 CCR2 CCR3 CCR4 CCR5 CCR6 CCR7 CCR8 CD14 CD40 CD40LG CEBPB CFLAR CHUK CIITA CRP CSF1 CSF1R CSF2 CSF3 CTSB CX3CL1 CX3CR1 CXCL1 CXCL10 CXCL11 CXCL12 CXCL13 CXCL2 CXCL3 CXCL5 CXCL6 CXCL8 CXCL9 CXCR1 CXCR2 CXCR4 F2 FADD FAS FASLG FCER2 FCGR1A FOS HSP90AA1 HSP90AB1 HSP90B1 IFNA2 IFNB1 IFNG IKBKB IKBKG IL10 IL10RA IL10RB IL12A IL12B IL13 IL15 IL16 IL17A IL17C IL17F IL18 IL1A IL1B IL1R1 IL1RAP IL1RN IL20 IL21 IL22 IL23A IL23R IL27 IL2RA IL2RG IL3 IL33 IL4 IL4R IL5 IL5RA IL6 IL6R IL6ST IL7 IL9 IL9R IRAK1 IRF1 IRF2 IRF9 ISG15 ITGB2 KNG1 LTA LTB LY96 MAP3K7 MAPK1 MAPK11 MAPK12 MAPK13 MAPK3 MAPK8 MAPK9 MEFV MIF MYD88 NAIP NAMPT NFKB1 NFKBIA NFKBIB NLRC4 NLRC5 NLRP1 NLRP12 NLRP3 NLRP4 NLRP5 NLRP6 NLRP9 NLRX1 NOD1 NOD2 NOS2 NR3C1 OAS1 OSM P2RX7 PANX1 PEA15 PRLR PSTPIP1 PTGS2 PTPN11 PYCARD PYDC1 RELA RIPK2 SELE SPP1 STAT3 STUB1 SUGT1 TAB1 TAB2 TIRAP TLR1 TLR2 TLR3 TLR4 TLR5 TLR6 TLR7 TLR9 TNF TNFRSF11B TNFSF10 TNFSF11 TNFSF13 TNFSF13B TNFSF14 TNFSF4 TOLLIP TRAF6 TXNIP VEGFA XIAP YY1

Column: 1868-7083-6-15-S3.docx-0-CELLCYCLE
Genes (422): A2M ACTB ADAMTS1 ADAMTS13 ADAMTS8 AIM2 AIMP1 AKT1 ANOS1 ARAF ATF2 B2M BCL2 BCL2L1 BCL6 BIRC2 BIRC3 BMP2 BRAF C3 C3AR1 C5 CARD18 CARD6 CASP1 CASP5 CASP8 CCL1 CCL11 CCL13 CCL15 CCL16 CCL17 CCL19 CCL2 CCL20 CCL21 CCL22 CCL23 CCL24 CCL26 CCL3 CCL4 CCL5 CCL7 CCL8 CCN2 CCNA1 CCNA2 CCNB1 CCNB2 CCND1 CCND2 CCND3 CCNE1 CCR1 CCR2 CCR3 CCR4 CCR5 CCR6 CCR7 CCR8 CD14 CD40 CD40LG CD44 CDC42 CDH1 CDK2 CDK4 CDK6 CDKN1A CDKN1B CDKN1C CDKN2A CDKN2B CDKN2C CDKN2D CEBPB CEBPD CFLAR CHUK CIITA CLEC3B CNTN1 COL11A1 COL12A1 COL14A1 COL15A1 COL16A1 COL1A1 COL4A2 COL5A1 COL6A1 COL6A2 COL7A1 COL8A1 CREB1 CREBBP CRK CRP CSF1 CSF1R CSF2 CSF3 CTNNA1 CTNNB1 CTNND1 CTNND2 CTSB CX3CL1 CX3CR1 CXCL1 CXCL10 CXCL11 CXCL12 CXCL13 CXCL2 CXCL3 CXCL5 CXCL6 CXCL8 CXCL9 CXCR1 CXCR2 CXCR4 DLK1 E2F1 ECM1 EGFR EGR1 ELK1 EPOR ETS1 ETS2 F2 F2R FADD FAS FASLG FCER2 FCGR1A FN1 FOS GAPDH GATA3 GHR GRB2 GUSB HAS1 HMGA1 HPRT1 HRAS HSP90AA1 HSP90AB1 HSP90B1 HSPA5 HSPB1 ICAM1 IFNA2 IFNAR1 IFNB1 IFNG IFNGR1 IKBKB IKBKG IL10 IL10RA IL10RB IL12A IL12B IL13 IL15 IL16 IL17A IL17C IL17F IL18 IL1A IL1B IL1R1 IL1RAP IL1RN IL20 IL21 IL22 IL23A IL23R IL27 IL2RA IL2RG IL3 IL33 IL4 IL4R IL5 IL5RA IL6 IL6R IL6ST IL7 IL9 IL9R INSR IRAK1 IRF1 IRF2 IRF9 ISG15 ITGA1 ITGA2 ITGA3 ITGA4 ITGA5 ITGA6 ITGA7 ITGA8 ITGAL ITGAM ITGAV ITGB1 ITGB2 ITGB3 ITGB4 ITGB5 JAK1 JAK2 JAK3 JUN JUNB KNG1 KRAS KSR1 LAMA1 LAMA2 LAMA3 LAMB1 LAMB3 LAMC1 LAMTOR3 LDHA LRG1 LTA LTB LY96 MAP2K1 MAP2K2 MAP2K3 MAP2K4 MAP2K5 MAP2K6 MAP2K7 MAP3K1 MAP3K2 MAP3K3 MAP3K4 MAP3K7 MAP4K1 MAPK1 MAPK10 MAPK11 MAPK12 MAPK13 MAPK14 MAPK3 MAPK6 MAPK7 MAPK8 MAPK8IP2 MAPK9 MAPKAPK2 MAPKAPK3 MAX MCL1 MEF2C MEFV MIF MKNK1 MMP1 MMP10 MMP11 MMP12 MMP13 MMP14 MMP15 MMP16 MMP2 MMP3 MMP7 MMP8 MMP9 MMRN1 MOS MPL MST1 MYC MYD88 NAIP NAMPT NCAM1 NFATC4 NFKB1 NFKBIA NFKBIB NLRC4 NLRC5 NLRP1 NLRP12 NLRP3 NLRP4 NLRP5 NLRP6 NLRP9 NLRX1 NOD1 NOD2 NONO NOS2 NR3C1 NRAS OAS1 OSM P2RX7 PAK1 PANX1 PDGFRA PEA15 PECAM1 PGK1 PIAS1 PIAS2 PPIH PRDX6 PRL PRLR PSTPIP1 PTGS2 PTPN1 PTPN11 PTPRC PYCARD PYDC1 RAC1 RAF1 RB1 RELA RIPK2 RPLP0 SELE SELL SELP SFN SGCE SH2B1 SMAD1 SMAD2 SMAD3 SMAD4 SMAD5 SOAT1 SOCS1 SOCS2 SOCS3 SOCS4 SOCS5 SP1 SPARC SPG7 SPI1 SPP1 SRC STAM STAT1 STAT2 STAT3 STAT4 STAT5A STAT5B STAT6 STUB1 SUGT1 TAB1 TAB2 TFRC TGFBI THBS1 THBS2 THBS3 TIMP1 TIMP2 TIMP3 TIRAP TLR1 TLR2 TLR3 TLR4 TLR5 TLR6 TLR7 TLR9 TNC TNF TNFRSF11B TNFSF10 TNFSF11 TNFSF13 TNFSF13B TNFSF14 TNFSF4 TOLLIP TP53 TRAF6 TXNIP TYK2 USF1 VCAM1 VCAN VEGFA VTN XIAP YY1

Column: 1868-7083-6-15-S3.docx-0-STABLE
Genes (562): AARS1 ACIN1 ACP1 ACTA1 ACTA2 ACTB ACTG1 ACTR1A ACTR3 ADAR AIMP1 ALDH3A2 ANP32B AP1B1 APEX1 APOO ARCN1 ARF1 ARFGAP1 ARFGAP2 ARHGAP1 ARHGEF12 ARL5A ARL8B ARPC2 ARPC5 ASMTL ATF2 ATF4 ATG4B ATMIN ATP5F1B ATP5F1E ATP5MF ATP5MG ATP5PD ATP5PF ATP5PO ATRN ATXN10 AURKAIP1 B2M BBIP1 BCAS2 BECN1 BEX3 BRD3 BSDC1 BTF3 BUB3 CABIN1 CALM1 CANX CAP1 CAPNS1 CAPZA1 CAPZB CBX1 CBX3 CCND2 CCNI CCT8 CD63 CD81 CDC5L CDV3 CFL1 CFLAR CHCHD2 CHD4 CHMP2A CIC CIRBP CKM CLSTN1 CNOT1 CNOT2 COPB1 COPS6 COPZ1 COX4I1 COX7A2L COX7C CRKL CS CSNK1A1 CSNK2A1 CSNK2B CTCF CTDSPL CTNNA1 CUX1 CYB5R3 CYRIB DAG1 DAZAP2 DCTN2 DCTN6 DDB1 DDX1 DDX17 DDX27 DDX50 DEDD DHX9 DKC1 DRG1 DUSP11 DYNLRB1 EEF1A1 EEF1B2 EEF1D EEF1G EEF2 EI24 EIF1 EIF2B1 EIF2S1 EIF3A EIF3D EIF3F EIF3G EIF3H EIF4A2 EIF4B EIF4G2 EIF4H ELAVL1 ELOA ELP1 EMC6 ENSA ENY2 EPAS1 ERH ESD EWSR1 FAM168B FAM53C FAU FBXL12 FKBP15 FNTA FRG1 FTSJ3 G3BP1 GABARAP GABARAPL2 GAPDH GCN1 GDI1 GGPS1 GIPC1 GLO1 GLRX5 GLT8D1 GNAS GNB1 GOSR1 GPX4 GRINA GTF2F1 GTF2H5 GTPBP6 H2AZ2 HADHA HARS1 HAX1 HDAC1 HDAC2 HDAC3 HDGF HDLBP HERPUD1 HINT1 HLA-A HLA-C HMGB1 HMGN2 HMGN4 HNRNPA1 HNRNPA2B1 HNRNPAB HNRNPD HNRNPK HNRNPR HSD17B10 HSD17B12 HSPA8 HUWE1 IFITM3 IFNGR2 IFT20 IK ILF3 IMMT IPO7 IRF3 ITGB1 ITSN2 JTB KDM3B KHDRBS1 KLHL9 KRT10 LAMP1 LAPTM4A LIN37 LRRC40 LRRC47 LSM14A LSM3 LSM6 MAGED2 MAML1 MAP1LC3B MAPKAPK2 MARK4 MATR3 MB MBD1 MBD4 MCL1 MCM3 MDH2 MED23 METTL9 MGST2 MINK1 MKRN1 MLF2 MMADHC MOB1A MORF4L1 MORF4L2 MRPL16 MRPL18 MRPL3 MRPL33 MRPL9 MTCH1 MTO1 MXRA7 MYBPC1 MYH2 MYL1 MYL12A MYL12B MYL2 MYL6 NAA50 NACA NAP1L1 NARF NAT10 NBAS NBN NBR1 NCOR1 NDUFB1 NDUFB8 NDUFC1 NDUFC2 NEB NFE2L1 NGRN NOL9 NONO NPLOC4 NPM1 NRDC NSUN5 NUCLEOLIN OAZ1 OS9 OSBPL9 OTUD4 OXA1L PABPC1 PABPC3 PAFAH1B1 PARK7 PCBP2 PCGF3 PCMT1 PCNP PFDN1 PFDN2 PGAM1 PGK1 PHB2 PHF3 PI4KB PLAAT3 PLEKHM1 PNN PNPO PNRC1 PNRC2 POLDIP3 POLR2B POLR2C POLR2F POLR2G POMP PPCS PPIA PPM1G PPP1R8 PPP2R5A PPP3CB PPP6C PPP6R3 PRDM4 PRKAR2A PSMA1 PSMA3 PSMA6 PSMA7 PSMB1 PSMB4 PSMC5 PSMD13 PSMD2 PSMD4 PSMF1 PTK2 PTMA PUM1 PWP1 QKI QRICH1 RAB11A RAB1A RAB2A RAB3GAP2 RAB5A RAB6A RAC1 RAD17 RAD23A RAF1 RALB RBBP7 RBM22 RBMX RELA RER1 RGL2 RHEB RHOA RHOT1 RING1 RNF10 RNF220 RNPS1 RPL10 RPL10A RPL11 RPL12 RPL13 RPL13A RPL14 RPL15 RPL17 RPL18 RPL19 RPL21 RPL22 RPL23 RPL23A RPL24 RPL26 RPL27 RPL27A RPL28 RPL29 RPL3 RPL30 RPL31 RPL32 RPL34 RPL35 RPL36A RPL37 RPL37A RPL38 RPL39 RPL4 RPL41 RPL5 RPL6 RPL7 RPL7A RPL9 RPLP0 RPLP1 RPLP2 RPP30 RPS10 RPS11 RPS12 RPS13 RPS14 RPS15 RPS15A RPS16 RPS17 RPS18 RPS19 RPS2 RPS20 RPS23 RPS24 RPS25 RPS27 RPS27A RPS28 RPS29 RPS3 RPS3A RPS4X RPS5 RPS6 RPS7 RPS8 RPS9 RPSA RRAGA RRN3 RRP1B RTF1 RTN4 RUFY1 RXRA SAFB SARAF SCFD1 SEC11A SEC13 SEC31A SEL1L SERBP1 SERF2 SERP1 SET SETD1B SF1 SF3A1 SF3B3 SKP1 SLC12A7 SLC25A3 SLC25A6 SLC66A2 SLN SMARCE1 SMC1A SMPX SNRNP200 SNRNP27 SNRPB2 SNRPD2 SNU13 SNW1 SNX3 SON SPAG7 SPARCL1 SPSB3 SQSTM1 SRP14 SRP9 SRRM1 SSBP1 SSR2 ST13 STARD7 STAU1 STX16 SUMO1 SUMO2 SUPT4H1 SUPT5H SUPT6H TBC1D9B TBCB TBCC TCEA1 TERF2IP TEX261 TFG THAP11 THAP7 THYN1 TM9SF4 TMA7 TMEM222 TMUB2 TNNC2 TNPO3 TOMM34 TOX4 TPD52L2 TPI1 TPM2 TPT1 TRAPPC4 TRIM27 TRIM8 TRIOBP TRPC4AP TSN TUBA1B TXNL1 U2AF1 UBA2 UBA52 UBAP2L UBB UBC UBE2B UBE2D2 UBE2L3 UBE2N UBE3A UBL3 UBN1 UBXN6 UFC1 UFM1 UQCRB USP24 USP34 USP4 USP7 USP9X UXT VAPB VASP VCP VDAC2 WASHC3 WDR73 WDR77 WDR82 XPNPEP1 XRCC6 YWHAQ YY1 YY1AP1 ZC3H14 ZCCHC8 ZFP64 ZMIZ2 ZMYM4 ZNF207 ZNF212 ZNF32 ZNF544 ZNF706 ZYX
